Paper: PMC12360369
Gene lists read by software from the paper's tables and supplementary files (Rummagene). Names were converted to human gene symbols, whatever the organism studied; row order is not kept.

Column: SC-016-D5SC05477J-s001.pdf-1-Catalyst
Genes (8): C4A, C7, C3, C12orf57, C2, C9, C5, C6
